Paper: PMC11463575
Gene lists read by software from the paper's tables and supplementary files (Rummagene). Names were converted to human gene symbols, whatever the organism studied; row order is not kept.

Column: SMJ-45-10-1049.nxml-Table_1-Variables
Genes (5): CD5, CD6, CD7, CD4, CD2
